Paper: PMC9808770
Source: Rummagene, which extracts columns of genes from supplementary tables. Genes are given as human symbols even where the study used another organism, and not in the table's order.

Column: nen-0112-1187-s04.docx-0-Gene
Caption: Supplementary data  Click here for additional data file
Genes (19): ALKBH5, CD274, CD276, CD4, CD68, FTO, FUT4, HNRNPC, IGF2BP2, METTL14, METTL16, METTL3, RBM15, VIRMA, WTAP, YTHDC1, YTHDC2, YTHDF1, YTHDF2

Column: nen-0112-1187-s05.docx-0-Variables
Caption: Supplementary data  Click here for additional data file
Genes (17): ALKBH5, CD274, CD276, CD4, CD68, FTO, FUT4, HNRNPC, IGF2BP2, RBM15, VIRMA, WTAP, YTHDC1, YTHDC2, YTHDF1, YTHDF2, YTHDF3
